Paper: PMC6530422
Source: Rummagene, which extracts columns of genes from supplementary tables. Genes are given as human symbols even where the study used another organism, and not in the table's order.

Column: Data_Sheet_1.docx-2-Upstream_Regulator
Caption: specimens were obtained from the University of Colorado Anschutz Medical Campus biorepository core facility (**Supplementary Table 1**)  Click here for additional data file
Genes (9): ALKBH1, CST5, DAP3, ERBB2, HSP90B1, MAPK1, NSUN3, TGFB1, TNF

Column: Data_Sheet_1.docx-3-Upstream_Regulator
Caption: specimens were obtained from the University of Colorado Anschutz Medical Campus biorepository core facility (**Supplementary Table 1**)  Click here for additional data file
Genes (26): ALKBH1, CCN5, CCND1, CEBPA, CLDN7, DAP3, ERBB2, FOXO3, GAPDH, GPER1, HIF1A, HSF1, IFNG, IL13, KDM5B, LONP1, MAP2K1, MAPK9, NSUN3, NUPR1, PAF1, STAT1, TGFB1, TNF, TP63, TP73

Column: fimmu-10-01036.nxml--Gene
Caption: 27 (IFI27) and ribonuclease 1 (RNASE1) by the other endothelial cluster similar to PECs (**Table 1**)  LECs and PECs have similar but distinct transcriptional profilesCCL21TFF3NTSADIRFS100A10S100A6FABP4JUNBAC090498.1ZFP36NBEAL1RDXC11orf96FCN3SAT1MTRNR2L12PLPP3HSPG2CCL14IFI27BST2RNASE1
Genes (20): ADIRF, BST2, C11orf96, CCL14, CCL21, FABP4, FCN3, HSPG2, IFI27, JUNB, NBEAL1, NTS, PLPP3, RDX, RNASE1, S100A10, S100A6, SAT1, TFF3, ZFP36
